Paper: PMC7098662
Gene lists read by software from the paper's tables and supplementary files (Rummagene). Names were converted to human gene symbols, whatever the organism studied; row order is not kept.

Column: pgen.1008584.s034.txt--CDC45
Caption: functions such as protein phosphorylation, DNA-binding protein, and cell division (S12 Fig) (S18 and **S19**)  List of Capsaspora genes belonging to the core set of periodic orthogroups in Fig 6B, annotated using eggNOG (See Methods).(TXT)  Click here for additional data file
Genes (23): ARHGAP19, AURKA, CCNA2, CCNB2, CCNB3, CENPE, DAAM1, DHRSX, FEN1, H2AC21, KIF11, KIF15, KIF22, MSH3, MSH6, NDC80, NOLC1, PCNA, POLE, PRIM2, RRM1, SMC3, STAG1

Column: pgen.1008584.s020.tsv--human_ortholog
Caption: synchronous Capsaspora cells. This set of genes represents the periodic transcriptional program of Capsaspora (**S5 Text**)  List of periodic genes in Capsaspora, containing information for each gene about cluster membership, gene age, and orthologs in other species.(TSV)  Click here for additional data file
Genes (290): ABCE1, ACAA2, ACAT2, ACSS1, ADCK2, AFG3L2, AIFM1, AIFM3, ALDH7A1, ANKZF1, ARF3, ARMC1, ASCC1, ASCC3, ASH1L, ASPM, ATG5, ATIC, ATP6V1H, AURKA, BCCIP, CARS1, CBS, CCNB3, CCT3, CCT4, CDC45, CDIPT, CDK1, CDK12, CENPE, CHAF1B, CHCHD4, CHFR, CHTF18, CKAP5, CLUH, COTL1, CPQ, CRPPA, CTNS, CTU1, CTU2, CUL3, DCTD, DCTPP1, DDR2, DDX1, DDX11, DDX28, DENND4B, DHRSX, DHTKD1, DIS3L2, DNAJC15, DNAJC2, DNM1L, DPH5, DSCC1, DTL, DTYMK, DUS1L, DUS2, DUS4L, DUT, ECH1, EEF1G, EEPD1, EFL1, ELAC2, ELP1, ELP2, ELP3, ELP6, ENDOG, ENDOV, ERG28, ERI3, ETFA, EXD3, EXOSC4, FAH, FAHD1, FARS2, FAXDC2, FEN1, FLAD1, FLCN, GALE, GCDH, GCH1, GFER, GFM1, GINS2, GINS4, GMPS, GNB1, GOLGB1, GOT2, GTPBP1, GTPBP2, HACL2, HASPIN, HAT1, HEATR3, HGD, HIRA, HPD, IDH1, IDH2, IDH3A, INA, INO80, IPO9, ISYNA1, IVD, KIF11, KIF15, KIF22, KIF23, KMT5A, KNTC1, LIMD2, LMNA, LRRC74B, MCM10, METAP1, MIS12, MPV17L, MRPL2, MRRF, MSH2, MSH3, MSH6, MTHFR, MTO1, MUS81, MVP, MYH11, MYH7B, NAA40, NAPEPLD, NARS1, NARS2, NASP, NCAPD2, NCAPD3, NCAPG, NCAPG2, NCAPH, NCAPH2, NEMF, NFS1, NIPBL, NOA1, NOP16, NSMCE1, NUDT8, OTUD3, PAICS, PAM16, PARG, PARP3, PARP4, PCCB, PCNA, PCYT2, PDCD2, PDCD6IP, PDE12, PDXDC1, PEPD, PFAS, PGD, PHB1, PHB2, PHF12, PIGQ, PITRM1, PLA2G12B, PMS2, PNPO, POLA1, POLD1, POLD2, POLE, POLR1B, PPAT, PPT1, PRC1, PRDX4, PRDX5, PRIM1, PRIM2, PRIMPOL, PRMT3, PRMT5, PSPH, PTRH2, PUSL1, R3HDM4, RBBP5, RCHY1, RFC1, RFC2, RFC3, RFC4, RFC5, RIOK3, RNASEH2A, RNASEH2B, RNF10, RPA1, RPE, RPIA, RPL21, RPS8, RRM1, RRP8, RRP9, RSAD2, RTCA, RTCB, RTKN, RTRAF, RXYLT1, SAYSD1, SELENOI, SELENOW, SGPL1, SLC25A26, SLC35B3, SLITRK6, SLK, SMC2, SMC3, SMC4, SMC5, SMPD1, SNX4, SPDL1, SPTLC1, SSRP1, STARD10, STOML2, STYX, SUB1, TALDO1, TARS2, TATDN3, TBC1D15, TCF25, TEP1, TIMELESS, TIMM44, TK1, TPI1, TRAP1, TRIP11, TRIP4, TRMT11, TRNT1, TSLIG1, TTC4, TUBGCP3, TWNK, TYMS, UBE2S, UBR4, UBR7, USP10, USP7, VAC14, VPS18, VPS39, WARS1, WASHC3, WDHD1, WDR36, WDR74, WDR76, WWOX, XPO5, XRCC1, XRN1, YARS1, YARS2, YRDC, ZC4H2, ZWILCH

Column: pgen.1008584.s018.txt--BBP1
Caption: for both searches. Sequences and BLAST matches can be found in S1, S2 and **S3**  Tables of BLAST matches of human and yeast MTOC proteins in the proteomes of the organisms shown in S2 Fig.(TXT)  Click here for additional data file
Genes (42): BBS1, BBS2, BBS4, BBS5, BBS7, BBS9, CEP76, CEP97, CETN1, CETN2, CETN3, CKAP5, CNTRL, CPAP, DNAI1, IFT20, IFT52, IFT57, IFT74, IFT80, IFT81, IQCB1, MKS1, NDC1, NPHP1, NPHP3, NPHP4, PCM1, PLK1, PLK4, POC1B, POC5, RAB8A, SASS6, SERPINA7, SFI1, SP110, TMEM67, TTC8, TUBGCP2, WDR19, WDR35

Column: pgen.1008584.s028.xlsx-lowlevconfidence-Unnamed_1
Caption: and D as described by [32,44,45,93]. A full list is depicted in S12 and **S13**  List of cell cycle regulators in humans (described in [32,44,45,93]), that also have at least one periodic co-ortholog in Capsaspora, defined by OrthoFinder (see Results and Methods).(XLSX)  Click here for additional data file
Genes (14): AURKA, BIRC5, CENPF, CHAF1A, H2AX, KPNA2, NDC80, PLK1, POLD3, RRM2, SLC38A2, TACC3, TIPIN, TOP2A

Column: pgen.1008584.s027.xlsx-1to1ortho-Unnamed_1
Caption: in C and D as described by [32,44,45,93]. A full list is depicted in **S12**  List of cell cycle regulators in humans (described in [32,44,45,93]), and their respective orthologs in Capsaspora defined by OrthoFinder and/or phylome data (see Results and Methods).Bold indicates genes that have been plotted in Fig 5C or 5D.(XLSX)  Click here for additional data file
Genes (29): AURKA, CDC45, CENPE, CHAF1B, DDX11, DTL, E2F1, E2F7, FEN1, KIF11, KIF22, KIF23, MSH2, NASP, NCAPD2, PCNA, POLD1, POLD2, PRC1, PRIM1, RFC2, RFC3, RFC4, RFC5, RRM1, SMC4, TYMS, UBE2S, UBR7
